Paper: PMC10843761
Source: Rummagene, which extracts columns of genes from supplementary tables. Genes are given as human symbols even where the study used another organism, and not in the table's order.

Column: v1.xml-Table_1-Leading_edge_genes
Genes (45): CRH, TET3, FLT1, MXI1, PLIN2, HK2, GPR146, HEXB, HTRA1, BCL6, FLNB, PHYHIP, TRIM14, SLC2A1, FSTL3, SLC6A8, TMEM45A, PROCR, DUSP1, RNF223, NECTIN4, PAPPA2, LEP, PPP1R3G, QPCT, SH3BP5, NPNT, RHOB, ARMS2, SCARB1, OCRL, SASH1, SFXN3, PNCK, GPT2, GAPDH, RASEF, ENG, MYO7B, ARHGEF4, NDRG1, SPAG4, TPBG, ARHGAP45, INHA

Column: v1.xml-Table_2-Leading_edge_genes
Genes (21): PPP1R1C, IL3RA, TNFAIP2, PTCH1, CGB5, BHLHE40, LTF, HTRA4, ANKRD37, ERO1A, NRIP1, CELSR1, AQP1, NPR3, CP, USP18, CXCL8, CXXC1, TREM1, INHBA, MYO15A
